Paper: PMC8865227
Gene lists read by software from the paper's tables and supplementary files (Rummagene). Names were converted to human gene symbols, whatever the organism studied; row order is not kept.

Column: KEPI_17_1954780.nxml--Rank
Caption: ATAC regions. Open chromatin in WT was significantly enriched for 87 different motifs (Supp **Table 3**)  Poised enhancer transcription factor (TF) binding motifs that are significantly enriched in either wild type (WT) or KMT2C KO1ATOH1FOXL2FOXA2REST-NRSFTCF12FOXA1 (GSE26831)ASCL1TCF21FOX-EboxREPIN1/AP4MYOG‘Unknown ESC element’ (ZIC complementary sequenceFOXA1 (GSE27824)FOXP1SMAD2ZICOLIG2EBF1ZFXAR-halfsiteNFYLHX1NeuroD1SOX3NF1-halfsite
Genes (15): ASCL1, ATOH1, EBF1, FOXA2, FOXL2, FOXP1, LHX1, MYOG, OLIG2, SMAD2, SOX3, TCF12, TCF21, ZFX, ZIC1
